Source: Rummagene, which extracts columns of genes from supplementary tables. Genes are given as human symbols even where the study used another organism, and not in the table's order.

Genes (69): ABCA2 ACADVL ACBD3 ACTBL2 AGPAT1 AK4 ALB ALDH1A1 ALDH2 ALDH3A1 ALDH4A1 ALDH6A1 ASAP2 ATP5F1A ATP5F1B COL4A1 DHTKD1 ENO1 ENO2 ENO3 ESRP1 ETFA FH GAPDH GPS1 GRSF1 GSTA1 GSTP1 H2AC11 H2AC18 H2AX H2AZ1 H3C15 HNRNPA0 HNRNPA1 HNRNPA2B1 HNRNPA3 HNRNPF HNRNPH1 HNRNPH2 HNRNPH3 HSPD1 IDH2 IVD JUP KBTBD3 METTL3 NCOA5 OGDH PC PDIA6 PDK2 PKM PLA2G4B PRDX3 PTBP1 SDHA SERBP1 SLC25A5 SLC25A6 SNED1 SSB TFG UGDH VTN WDR72 WDR82 YBX1 ZC3H11A
Column: Data_Sheet_1.docx-1-Gene_Name
Caption: (Qiagen) was used with the provided universal reverse primer and the miRNA specific primers (**Supplementary Table 1**)  Click here for additional data file

Genes (9): HNRNPA0 HNRNPA1 HNRNPA2B1 HNRNPA3 HNRNPF HNRNPH1 HNRNPH2 HNRNPH3 PTBP1
Column: fcell-09-687912.nxml--Gene_name
Caption: hnRNP family proteins in the precipitated proteome due to their outstanding scores in MS (**Table 1**)  HnRNP family proteins co-precipitated with miR-320b by mass spectrometry analysisHNRNPH1HNRNPA1HNRNPH2HNRNPFHNRNPA2B1PTBP1HNRNPH3HNRNPA3HNRNPA0

Paper: PMC8245771
